Paper: PMC5993784 (part 1 of 2)
Gene lists read by software from the paper's tables and supplementary files (Rummagene). Names were converted to human gene symbols, whatever the organism studied; row order is not kept.

Column: 41598_2018_27078_MOESM5_ESM.xlsx-Targets_mirtarbase-target_gene; 41598_2018_27078_MOESM5_ESM.xlsx-Count_targets_by_miRNA-target_gene
Caption: blot, microarray, and next-generation sequencing experiments. For the eight DE miRNA identified (let-7f-5p, hsa-miR-126-5p, hsa-miR-1**4**)  Additional File 4
Genes (1746): PTGES2, RABGAP1L, HDAC2, EIF3C, ROCK1, UTP15, TEFM, ZNF426, TET3, CPE, SEMA7A, OGA, KIF27, ZC3H12C, TMEM196, ALDH7A1, FAM89A, RRAS2, AP1G1, IFIT3, RAB42, SLC25A28, SAMD9L, PIWIL2, RNF145, SDHA, NKX2-1, COASY, FER, ACTBL2, PDZD8, RCOR3, MRPL17, ARCN1, PLEKHG5, HUWE1, MCL1, FAXC, HNRNPU, SERF1B, SPOPL, ITGA2, ZNF562, SPRTN, RAB22A, ZNF292, REEP3, KRT10, CEP120, PBXIP1, LDLR, RBL2, WASF2, YWHAZ, SMAD6, THEM4, H2BC5, SDR42E1, UBE2Q2, UBE2S, GRPEL2, C19orf53, MAP3K2, ZNF681, PPP1R15B, POLR1B, CHTF8, RFC2, XTBD1, SLC12A6, ARL1, RBM5, DUSP18, ELF4, CRIPT, MTX3, AKAP8, PKMYT1, KIF23, FOXP1, PTGIS, NAA30, XRCC6, EIF4A2, TRIM37, SLC25A44, CCT6A, SUGP1, DSPP, RTCA, ABHD18, HRNR, HAND1, ZNF8, RUNX3, ECHDC1, SOCS6, P4HA1, PLAG1, THOC5, ATG9A, GLUD1, E2F6, COPS3, UBR5, RNF216, ERLIN1, ENTPD7, PRIM2, ITPKB, GRAP2, BCL2, RPL37, ARHGAP5, POLR3D, CPT1A, CD40, E2F1, MIMS1, GPBP1, CENPN, MAP3K8, TMTC3, NAPEPLD, DNTTIP2, STK4, CKS1B, MICB, HOXD11, RHOC, TMEM267, BLOC1S3, ZNF738, MKRN2, DFFB, ZBTB6, BACH1, KCTD21, YAE1, CELF1, OCRL, AGMAT, RTN3, MUC17, RAB2B, C9orf40, DCBLD2, METTL8, NARS1, H2BC11, PLRG1, TBL1XR1, RAC1, KCNA7, LZIC, PSD3, CCNT2, RCCD1, ACAP2, MTPAP, IGF1R, GRK7, SMARCC1, ELAVL2, ZIK1, SLC5A5, FARP1, RAB23, LRIG3, RRAGD, APOL6, PKNOX1, UGCG, CCDC30, GLO1, CTSA, COLEC12, QSOX1, MYLIP, SLC35E2B, SIRPA, EGFR, HIF1AN, NSD2, SMN1, ILF3, TMEM67, FRMD6, PLEKHG2, RCC1, ASTE1, DDX5, MYC, EZH1, BZW1, C15orf40, RFK, CDC42EP4, CCDC47, TP53, HSP90AA1, REV1, MMP9, KANSL1, VCPKMT, BACE1, TPM4, WDR82, OXR1, LIAS, PDGFB, TMEM242, ACOT9, TMEM134, SAR1A, SORCS2, MNT, DNAJB13, ZNF587, MFSD2A, CXCR4, TRIM71, RAN, ASNS, PIP4K2A, IQSEC1, IL36R, CDIN1, DNAJB6, POLQ, DCTPP1, IKBKB, HSPA1A, IFITM1, NFIB, MKI67, TXNIP, BCAS4, IRF7, SLC35F5, MED12, MDN1, RTTN, LRRC2, ZNF446, SURF4, PPWD1, TSC2, ISG15, COL19A1, GALC, ATP6V1F, PRKCB, MAPK8, FAF2, POLR2D, RAB14, ATG2A, TMTC4, TMBIM6, ZBTB41, BLVRA, SELE, TNFAIP1, TBC1D15, PPP6C, TBC1D17, UBASH3B, OTUD4, MIF, PCGF5, SMAD5, CCDC14, MAP3K12, PRPF8, SQSTM1, STRN, LIMK1, HIF1A, ITCH, TRIP10, CD59, PEAK1, PER1, GNB1, MRPL58, LYSMD3, B2M, SACK1G, TRAF6, CCNG1, TLCD3A, PEX11B, LYN, SGSH, MFSD8, MAPRE3, BTN3A1, PRNP, ATXN2L, TRAP1, UBE3C, CAPZA2, DCTN6, TMEM9, ZNF347, FOXC1, POU3F1, PPP3R1, HMGB2, ZBTB25, NCKIPSD, AHR, SLC6A4, VEGFA, MAP3K9, CXCL8, NFAT5, SPTBN5, ARID5B, F3, MED17, THEM6, ABCA1, RBM20, MTF1, PTGFRN, NPAT, CEP43, ATG12, SPIN4, CHST14, NFATC2IP, SF3A1, E2F2, NME6, SEMA4B, AREL1, IFNAR2, ASB16, ZBTB18, ENTPD4, LY6G5B, GABPB1, ADAR, KAT2B, MCC, ACADSB, SLC7A11, SLC30A7, HASPIN, CHD9, TGFBR2, PTEN, ZRANB1, TLR4, SOCS7, STAMBPL1, SCD, RDX, RRN3, AOC3, CLIP4, RABL2B, IGDCC4, FOXO3, ZNF584, ESR2, ITGB8, ATP6V1G1, ATXN7L3B, FBXO10, CERCAM, RSAD2, KMT5B, MYO6, INTS7, THBS1, HYPK, NACC2, MSC, GPM6A, IFIT5, FBXL20, USP48, DYRK2, USP16, PLXND1, ZNF770, IL13, PDHB, MAN2B2, CDC20, DNAH9, CTPS1, ENPP5, MED28, RAD18, NPNT, BHLHE40, KIAA0513, DTX3L, GANAB, BTBD1, ZNF785, SAMTOR, TMEM167A, ZBTB5, RHD, PGM2L1, CRTC3, RSRP1, COX6B1, ICMT, MRPL40, MTA2, STK17B, LIMA1, UBAP2, IRAK1, MYLK, MAPK14, PCCA, NUFIP2, MTMR3, MDK, MIDN, ICOSLG, FAHD1, ELP2, BASP1, PWWP2A, KAT2A, SH3GLB1, EIF4H, TAX1BP1, ITSN2, HSPB2, MT-ND4, TRIOBP, MED18, TAB2, MED16, SLC45A3, FADD, A1CF, HMBOX1, YARS2, ARSJ, UBC, CNEP1R1, SCAMP5, PMAIP1, IFI44, CRCP, TRIM32, EIF5A2, ZNF417, ZNF460, ZNF780A, BSCL2, EMSY, RTN2, IGSF3, MMP7, NFKB1, MAP3K3, GTF2H2C, POLR3G, CCR9, ELK4, SREK1IP1, SLC38A7, CANX, DNAJB9, PPP6R3, KCTD15, YIPF4, AKTIP, TLR2, NPAS3, LSM4, YWHAQ, RNF34, ARGLU1, DISC1, SLC11A2, GNS, ANKRD33B, PLEKHO2, JPT1, ATXN1, BMP2, THYN1, ZBTB4, MEN1, RAB5A, FAM117B, TRA2B, PEA15, STK11IP, FBXL7, GGA3, NBR1, STAC2, CCDC83, NOTCH2, SEC23IP, MBD4, SSH2, BTN2A2, OSBPL1A, NUP35, HNRNPDL, MIDEAS, ARID3B, CHD4, KCNMB1, COL8A1, ZCCHC3, ARL9, KMT2D, GXYLT2, ARHGAP10, NOA1, TMED7, TM4SF5, MYH9, TCF3, HOXB6, PCBP2, KATNAL1, RNF115, CCL1, ZNF107, AFF1, H2AC25, RABEP1, BCL7B, SF3B3, BTF3L4, MRPS6, OTULINL, SOCS1, TRUB1, HS3ST1, GIMAP4, FEZ2, PDE4C, ADIPOR2, GAB1, SERF2, TLR7, NSD1, USP28, AGFG2, CAMK2N2, ZNF431, HNRNPA2B1, POGZ, COIL, CD28, TPST2, HYCC2, HPGD, NIPA1, PLCG2, ISOC1, LPIN1, MAPK9, LAS1L, CHAF1A, BMPR2, TCF4, JAK1, CBX8, ZNF200, GOLGA1, ZNFX1, SUOX, CLEC12B, DCAF17, LPGAT1, NHLRC3, INPP5F, NAGK, TMED5, CCND2, LAMC2, RACGAP1, CCND1, ANKIB1, GBF1, RAB40C, KIAA1328, KDM6B, PCLAF, UQCRFS1, ACTA1, CLU, PPP1R3B, OPRL1, ACOT2, KCND3, FRS2, PIGS, HAAO, MYO1F, ITGB2, PLAGL2, STK11, MSMO1, PTBP1, EDA, FHDC1, FXYD2, DNAJC10, FHIP2A, ZSWIM3, LARP1, MACROD2, CCP110, MAK16, AGO3, ARSB, CD47, MTRF1L, TNRC6A, ZBTB9, IFIT1, SPP1, TSKU, PHAF1, SH3GLB2, ARHGEF18, FZD4, SERPINA4, C8orf33, TJP1, PTP4A1, BRWD3, SPIB, ANKRD13C, IFNAR1, ZNF800, MYCN, SGPL1, ATXN7, NUMB, ERBB4, METTL27, GPRIN3, IFI27, ERCC6, CLSTN1, EIF4G3, UGT8, ZNF202, RGS9BP, HMGB3, GNAS, TSR1, SLC25A3, SLC20A1, KLHL28, CHTOP, SERTAD2, PARD6B, FNDC3A, CEP170B, GPI, ASB1, NR6A1, FBXL5, PRPF4, FMNL2, KDM4A, MICAL2, PRSS22, STIL, ATXN2, HBP1, HSPA4L, MLXIP, LSM3, CEP57, KLK10, PITPNA, SH3BP5, ZBED3, TAMALIN, SEC16A, TG, ELOA, ARID3A, RBBP7, LRP12, GIGYF1, RGS13, RABL2A, KIF1B, USP2, RFXAP, EPSTI1, MSL3, ESD, QKI, ARL8B, TGFBR1, SKIL, PELI1, IRAK4, MLLT1, AKR7A2, RAB11FIP4, ACTR2, RAB10, SEC23A, ISCA2, PHACTR4, ETF1, MOSMO, CSRNP3, CUX2, GTF2IRD2B, MBD2, FXN, RBFOX2, NAPG, POFUT1, VPS26A, PRICKLE4, PARD3, KMT2B, FBXO21, SIK1, MAPK1, STAT1, MRPS30, EIF4A3, CAMTA1, PTGS2, SLC30A1, SUCO, PVR, CABLES1, SEMA4C, SLC5A6, MTUS2, CNOT8, RYR2, SMOC1, LRRD1, DCAF8, CMPK1, CSNK1A1, RPL21, RPSA, TENT4B, LIMD2, CNOT7, EIF4G2, CLDN12, TMEM138, CFH, CROT, RMND1, CYCS, CPSF1, FASN, SNX17, APP, CEP20, LSM14A, MPL, SACK1D, ATG2B, GPS1, COPS8, CRY2, FAS, PIGO, DDB1, SLC16A2, SMAD4, AFF4, LDHD, CARD10, HIP1, BCL2L2, SRSF2, SLC19A3, RUFY2, POFUT3, RBM4B, DORIP1, MYPN, BAG2, ZNF514, FMNL3, SLC4A7, SMC1A, SLC1A5, LAPTM4A, ICA1L, PLEKHA3, RPL17, SP4, ZNF689, EIF2B2, SCAMP1, IPO9, KIF5C, PDP2, KLHL27, MYCBP2, FJX1, BAZ2A, DNMT1, PDPK1, RNF19B, KLHL36, SNTG2, SRSF11, RNASEH1, DYM, SNX10, ICAM1, TXK, MAPK6, CAPRIN2, BCL2L11, EGLN3, FBXL13, SMG1, MTUS1, MELK, UBA2, BAGE5, ZNF598, LBR, PTPDC1, ZNF326, F2RL1, COX7B, ZNF805, TNFSF9, ETV1, ABCF2, FTH1, XIRP2, C1orf50, ATR, ABHD15, SHCBP1, GPR155, DHODH, RBM22, CEP104, DAPK3, ABCG8, DNAJB4, RNF146, NHLRC2, ZNF799, TTC8, ZNF28, DEPDC1, NQO2, ZIC5, PM20D2, ATG14, PCGF3, PDRG1, GPR137B, DNAJC27, REST, MT-ATP6, WDR89, GRIK5, ABHD17C, PACS2, TMEM127, ARL8A, CYB5A, PLXNA1, ACTR10, CKAP2, CEP72, TMEM123, ATG16L1, NABP1, SMAD2, RAPGEF4, PCNX1, CREB1, PA2G4, FERRY3, MFN1, PHLPP1, ARAP2, SLC5A3, ZFYVE9, TMOD3, RAB12, ZBTB7A, E2F5, MARCHF6, LASP1, SESN2, MFHAS1, GTF3C1, EPB41L2, SLAIN2, E2F3, FPR1, PIM1, IKZF3, HORMAD2, TM4SF20, PRRG4, ELOC, TGFB1, CALM1, CEP170, RNF44, LIN54, TLCD5, RUNX1, DNAL1, ZNF280C, EEF1A1, AK4, ARHGAP42, MT-CO2, ARL6IP1, IFNLR1, ANKS4B, AZIN1, U2SURP, ITGB1, EPGN, SEL1L3, FNBP1L, BMP8B, SHOC2, CYTIP, ARID4B, GTF2E1, GATA6, REEP5, QDPR, SLC25A37, MKNK2, MSI2, FANCF, HOOK3, NRIP3, GAPDH, NUP155, TRMO, ZNF35, TIMM17A, RPS6KA5, SRCAP, UBAP2L, GBP3, FOXK2, HNRNPR, CPS1, CPOX, CAB39, OPA3, TNFRSF10B, SYNDIG1, FKBP14, CCL7, LRRC27, STON2, SLC10A7, STAT3, GPM6B, FXYD5, ITGA3, ZFYVE21, PRORP, H3C15, NUCKS1, ZNF597, MAP2K7, PTPRO, APOH, RNF11, NIN, ORMDL3, DHX33, YES1, FAAP24, TGOLN2, EFCAB11, UBE2C, BCLAF3, KLF10, LEFTY1, AMD1, EMC1, TRAPPC2, PLEKHM1, CLIC4, CBX1, ADARB1, HLA-DRB5, VAC14, ORAI1, COX19, ASPNAT, SNTB2, MECP2, ZNF280B, POLR3A, RANGAP1, G3BP1, PCNX2, CEP19, ZNF703, KLK6, FRZB, ST6GAL2, ZNF117, PTGER4, ENTPD5, CCNB2, RAB30, NKIRAS1, RPF2, RPRD2, NUCB2, ATL1, UBOX5, DSG2, BHMT2, SACS, SFRP1, PDLIM7, ZNF354B, GEMIN8, TAF9B, RALGAPA1, AKT1, SALL3, TENT5C, ATP1B3, FBXO31, TMEM100, GNB5, FEM1C, SOX4, FOXJ3, ALDH9A1, ZYG11A, MTRFR, SNAP47, NR2C2, ZNF260, WASL, PRR14L, PKD2, KIF22, ZBTB33, FBXW2, CNKSR3, KPNA2, GATAD1, PPP1R11, GINS4, HEXIM1, TBC1D19, ATP2B1, MANEAL, CDIPT, CSGALNACT1, SMURF1, ZNF644, RPL7, TMED10, WDR37, MRPL10, BRMS1L, SLC33A1, TNRC6B, PTPN4, BICD2, ZNF70, RPL14, ZNF774, KLHL20, BTN3A3, PRKAR1A, SOD2, CBL, TRAF3IP2, ERAP1, BCOR, GID4, CD300LB, MTSS2, UMPS, WNK1, TMX3, NOC2L, ZBED1, MEF2D, ZC3H18, ABI2, H4C15, RAB11FIP1, RGMB, HDAC10, ACSL4, CDKN3, GOLGA2, NAA50, PANK3, PLEKHO1, TMEM165, SERBP1, PURB, ARMC8, ATP5F1B, GLUL, UBE4A, ANKH, TSC22D2, FMO4, PPP2R1A, SMARCAD1, ZMAT3, CHURC1, MYBL1, SLPI, TGFBR3, CALU, AP1S1, ELMO2, SERPINE1, MDM2, GNL3L, TIMP3, FOXK1, SMARCC2, SON, FAM43A, UNK, OCIAD1, NOM1, SYT12, FAABTP, M6PR, KCTD7, SZRD1, ERGIC2, PPP1CA, SESN3, EDEM3, RUNDC1, PDLIM5, SPCS1, ESPL1, USP3, TFAM, ATRX, BTG3, ANKRD46, ZNF7, LCOR, AHCYL2, FBXO28, SLC25A46, PPIF, LRPAP1, CNOT4, SAPCD2, EEA1, ARPC2, NDUFS5, RBM12B, PCMTD1, NCOA3, SANBR, DIS3L, ZNF611, UTP4, APEX1, S100A12, CHSY1, RPS7, GOLGA4, SLC35F6, TMEM38A, WDR53, SLC22A23, CLPTM1, GNPTAB, KLRD1, CDKN1A, SLC12A7, RAB19, RRP7A, DVL3, RESF1, TSPAN6, NUGGC, ATF3, BRCA2, TXLNG, DNMBP, SUSD6, UHRF1, EPAS1, NUDT3, KLHDC8B, CHIC1, TMEM245, PTTG1, UBFD1, DCAF1, FCHO2, H2AC17, SPTY2D1, CMSS1, VPS50, ZFAND4, GRAMD1A, ZC3HAV1L, DDHD1, TOPORS, OLFM4, TRIM11, F2RL3, MBNL1, ASCC3, CBX5, HSPA6, EFHC1, PHTF2, ZNF507, CPA4, MINK1, YOD1, AKAP11, PEG10, WWC1, NMI, ACER2, SRPRB, BRCA1, TBC1D2, HSPA8, TMEM101, IRAK2, MT-ND2, USP45, ARHGAP12, PMPCA, SOCS3, DCTN4, HTT, ZNF578, BNIP2, EPB41L5, VAPA, ARHGAP35, TENT5A, SENP1, EDN1, N4BP2L2, NUDT4, DCTN5, NRBP1, FOXO1, TXLNA, TRIM22, SGTB, CASP2, BTBD7, RND3, TTPAL, ABCB1, ANKRD27, MKRN1, UBE2H, NIBAN1, CCSER2, CRNKL1, CHMP2B, BKGD, HMGA2, WAC, LLPH, DRAXIN, DDI2, VCF1, PPP2R2A, DUSP1, TMPRSS5, ZBTB37, SLC60A2, MIEF1, PDZD11, PRKCE, ZNF665, SLC16A9, LRRC20, SOCS5, IER3, PFN1, SLC28A1, PRDM1, CSDE1, ZNF629, TCF7L2, ANKRD52, SAMD12, FEM1A, TPK1, PUDP, ULK1, POLR3F, STX6, ATL3, ATP2A2, TMEM64, NR2F6, RWDD1, RRAD, MT-ND5, RPS15A, PGRMC1, SERF1A, POLM, CRISPLD2, MUC21, CDC73, CADM2, CCDC120, ADD1, TNIP3, AK1, PXK, BGLAP, WDR73, FAM8A1, TADA2B, ATP1B4, H2BC12, CYLD, DUSP2, DECR1, DNM1L, PNRC1, ZMYM1, SERINC1, ATAD2, CPNE3, ARPP19, PIK3CA, KLHL15, GPR157, MAPKAPK5, COPS6, RNF144B, TRAPPC14, DOCK3, ADH5, HECA, ABT1, TMEM200C, TNPO3, KIAA1191, IGFBP5, CCDC71L, RBL1, ARK2N, SIPA1L3, BTG2, LEPROT, CMTR2, ATXN7L3, WEE1, SLC25A33, MXD1, CEP97, EXO5, DPYSL2, ZNF682, EPHA4, EMILIN2, KCNK6, TMED1, CENPQ, TWF1, ANKRD12, WIPF2, STX4, NAP1L1, CADM1, YTHDC1, PRICKLE1, RPS27A, TSN, FAF1, RLIM, ID4, ASH1L, PHF6, ZNF443, TLL1, PRXL2A, SGMS1, IGF2BP3, AQR, ALG10B, KIAA0930, TTC9, VCL, ZXDA, TUT1, RAB5B, ZNRF2, POGK, RRM2, BAZ1B, CAPN15, TSLIG1, SPATS2L, USP38, MFSD6, TCEA2, C1orf210, CCDC198, C18orf32, MCF2L2, CDKAL1, GDF11, IFI44L, ARMC7, FOXJ2, POC1B-GALNT4, TOB1, PGAM1, CFL2, SCAMP2, N4BP1, KIF6, LUZP2, SPRED1, NCAPD2, HOXC8, ACVR1B, OLFML2A, RRM1, LONRF3, CCDC125, FIGN, FANCA, MAVS, UBE2V2, PFKP, DENND11, WNK3, CAVIN1, PAK6, BRI3BP, TIPE1, AAK1, TNFRSF21, C14orf119, TANC1, MED13, LPAR2, AVPR1A, GABBR1, MIXL1, PTGES3, ADAM9, CNOT6L, EPS15L1, ANKFY1, OASL, TRIM44, ZNF556, TUBB2A, IFITM3, MOB1B, ROBO1, EEIG1, BBX, ZNF12, ZNF749, SETD5, ACOX1, VDAC1, ARF6, VMA21, SP1, PPP1R12B, NPTX1, DYNC1LI2, NETO2, IL1RAP, LAMTOR1, MLLT10, RFXANK, DENND5B, SMAD3, SYNJ2BP, SIKE1, ONECUT2, USP32, PGM3, FICD, KREMEN1, H4C3, GALNT4, FOXRED2, NONO, TRPS1, KPNA5, SMIM13, PPP1R15A, LRIF1, H2AC18, MASTL, EFCAB14, ARHGEF7, MMP2, DGCR6L, CXorf38, GPAM, SEPTIN11, RHOBTB3, ASB6, CLOCK, ATP6V0E1, DCUN1D4, FZD9, TMEM9B, ORAI2, FXR2, TMT1A, MORF4L2, SNRPC, NUP98, NAA20, DIABLO, C1RL, SLC25A12, ZDHHC20, LTBP2, ZNF454, ABHD2, EFHD2, PTPN7, ZFP36, MXI1, NR3C1, PPP1R1C, FAM217B, IPPK, TMSB10, UBXN2B, COPA, SLCO5A1, PSAT1, CCDC6, MORC1, HMGA1, MRPS16, TRIM8, SYNPO2L, ECSIT, TUBB4B, MARCHF4, TCEAL1, TRRAP, PARP16, RAP2C, MAP3K14, DEGS1, IGF2BP1, CIT, GRK3, HNRNPUL1, RPL17-C18orf32, H3-3B, GRK5, ZFP62, PFKFB2, FAM222B, WSB1, RMDN1, ROR2, SUMO1, AVL9, ZFYVE26, L2HGDH, HERPUD1, TP53INP1, ZNF532, TMEM131L, KLF6, KLF3, OPTN, TMEM214, VPS53, HAS2, L1CAM, PDE12, KMT2A, TNFSF12, CTSS, ADAT2, FOXQ1, TNKS2, PKD1, XIAP, OFD1, GDAP1, CDV3, SAMD8, KLHL42, MTMR9, GTF2H3, ZNF385A, BTN3A2, ELAVL1, ZNF93, ACBD5, NUAK2, RPA2, AGO1, HOXD10, CCL5, EHMT2, KCNJ8, FYB1, ATP13A3, F2R, TRAPPC10, NACC1, PAIP1, CYP19A1, COQ10B, HMGB1, ZNF264, ZNF652, MRPL12, COA1, TPRG1L, CXCL12, OSR1, NOLC1, UBXN2A, RORA, EIF2S1, VTI1A, SMCR8, GTF2IRD2, CCNA2, PAFAH1B1, WDR1, DNA2, VPS13C, MSH3, MORF4L1, PRIM1, KIF1A, MYLK3, CCDC137, SMIM15, STAT2, CREG1, CETN2, EARS2, TFRC, PAFAH2, PRKACB, TSG101, GNG5, MX2, LGSN, SSX2IP, ERCC2, UXS1, NEK8, ZNF174, GAK, TSPAN3, C19orf47, BEND4, C1orf21, CAP1, MYO1D, FEM1B, RNFT1, KIAA0232, SLK, FYCO1, CAV1, SART3, ARHGAP1, ITGBL1, NPAS2, OSTM1, CYBRD1, QRFPR, SPTLC2, PNPLA4, SKI, MDM4, IMMT, CEP135, RLF, CD40LG, CSNK1G3, ZNF566, KCNB1, ARIH1, RBM41, ANKRD50, FBXO48, MAP7, PHLPP2, PIP4K2C, DNAJC28, H4C2, HAUS8, LAMC1, RB1, BCL2A1, PLS1, ZNF180, CRK, ATAT1, IL6R, ZNF223

Column: 41598_2018_27078_MOESM5_ESM.xlsx-Targets_description-target_gene
Caption: blot, microarray, and next-generation sequencing experiments. For the eight DE miRNA identified (let-7f-5p, hsa-miR-126-5p, hsa-miR-1**4**)  Additional File 4
Genes (187): PIGS, TRIM71, MT-ND4, NUFIP2, HS3ST1, ZNF260, ZNF280B, SON, TLL1, DENND5B, ELK4, PGAM1, EPHA4, SQSTM1, ICAM1, ATAD2, COPA, ZNF578, CRY2, SOCS3, PDGFB, DNAL1, ARHGAP5, ACER2, TMPRSS5, SAMD9L, ITPKB, MT-CO2, ZBTB37, YOD1, PPP1R11, SALL3, MBD2, POFUT1, TGOLN2, DVL3, PLEKHA3, ZBTB5, USP48, COPS8, TTC8, MMP2, H2BC5, ERGIC2, SERF1B, BTN2A2, EIF4G2, HORMAD2, GLO1, DCBLD2, LIMD2, PLEKHG5, PLAG1, ZNF417, AKAP8, SLC16A9, EIF4H, CCDC6, DECR1, ZNF566, SURF4, METTL8, AMD1, FMNL3, CCND1, SEMA7A, NARS1, RUFY2, TMT1A, DSPP, CAPRIN2, PGM2L1, RRM2, ESD, USP38, EDEM3, CBX5, SHCBP1, KDM6B, ATG9A, BCL7B, ROR2, CNOT6L, NHLRC3, NR2C2, LARP1, MICAL2, SERF1A, LEPROT, PPP2R1A, SLAIN2, ATP5F1B, WASL, YAE1, NAA50, ELP2, LSM4, THBS1, IFIT1, DUSP1, COIL, LBR, RBM12B, ATP13A3, FZD9, FAS, PPP1R15B, MARCHF4, MEF2D, PPWD1, NACC1, ZNF460, DYRK2, GABPB1, SIKE1, FTH1, TMEM101, POFUT3, MYH9, HAAO, YWHAZ, PMAIP1, ZBTB18, ASPNAT, ARIH1, PTGS2, AGO3, MYC, SERPINA4, TXLNA, ACOT9, CYBRD1, NCOA3, KCTD15, CDKN1A, C1orf21, DYNC1LI2, BTF3L4, MFSD8, TRIM8, NAP1L1, ZNF180, BCL2, MYCBP2, ZNF629, TMOD3, ZDHHC20, MOSMO, BRI3BP, BZW1, PLAGL2, FANCF, RAB40C, ATXN7L3B, SOD2, ZNF738, SP4, SMAD4, RABEP1, CCL5, MBD4, CCDC83, TMEM167A, ARL8A, MDN1, ZBTB7A, ZC3H18, TMEM100, CD300LB, GBF1, MYLK, DNAJC28, COX6B1, IGF1R, DGCR6L, CXCL12, ZNF264, FXN, SUOX, IRAK1, PARD6B, XTBD1, SERBP1, CNEP1R1, ENTPD5, TLCD5, GRPEL2

Column: 41598_2018_27078_MOESM6_ESM.xlsx-8miRNAs_Diana-Gene_Name
Caption: by western blot, microarray, and next-generation sequencing experiments. For the eight DE miRNA identified (let-7f-**5**)  Additional File 5
Genes (817): COL4A1, CYTH1, PRKAB2, CRY2, POLR3A, PAK2, TAB2, IRAK2, SEC63, PIK3R1, NECTIN2, NCKAP1, PRNP, EDEM2, GBF1, DDX5, ARPC1A, ARF1, MCM3, CXCL8, ARFGEF1, LTBP1, CCNB2, ABI2, ALDH7A1, CTNNB1, HOMER2, CHD8, SESN1, GYS1, YOD1, RPS6KB2, ULK1, SKP2, SCD5, VAC14, RBL2, CDKN1B, PDGFB, RNPS1, SEMA6A, CDK6, POC1B-GALNT4, PTPN1, CYC1, RDX, PPP2CA, MLH1, EPHA7, CCNB1, EEA1, EFNA1, PPP2R2B, MYL12A, TLN1, CPSF6, SLK, ORC2, ICAM1, PPP1R12A, PSMD11, AMOT, PFKFB2, CXCL12, PFKFB3, HSPA1A, TCF7L2, CBL, ADRB2, DPYSL2, YES1, PKN2, WDR82, MAPK7, PAPOLG, UBE2C, CCNG1, KCNJ6, RPS6KA2, NUDT21, CAMK2D, RABEP1, MTOR, LAMA4, PELO, SMAD7, E2F3, KMT2E, PFKM, HERC2, LAMA3, ARNT2, JMJD1C, GRK2, IRS2, PLPP1, EGLN2, RBL1, CCND1, ANAPC13, PRKAG1, CFL2, CPSF1, EIF2AK1, UBE2G2, GABRB3, VAV3, RASA1, NFKB1, MTHFD1, E2F4, ACTB, FN1, LAMC2, RAB14, MAP4K3, UBQLN1, GNAS, CASP10, ATF3, GLI2, FRS2, EIF4G2, SDC2, PKMYT1, PABPC4L, CRLS1, EPAS1, SAE1, MYH10, COX8A, H3C15, LTBR, ALDH9A1, ATP2A2, FRMD6, PIK3R2, MMP2, LAMC1, DNAH1, ZMAT3, ATF2, SH2B1, FZD2, KMT5C, SLC5A5, JUN, CALM1, CDC25B, SEMA6D, ATP1A1, AKT1, VPS25, PRKCE, SESN3, SOCS1, AGAP1, UBE2B, UBE2A, PPIL2, POLR2E, STAMBP, GNA12, SPP1, PRKAA2, AJUBA, COL27A1, MAX, TGFBR2, EZR, RAPGEF2, SMAD6, MAPK9, DAPK3, GNAI3, CERS6, ACSL3, NUP210, PFN2, NCOR1, PAPOLA, SP1, CD40LG, SLIT2, MYC, FLNA, UBE4B, MET, FARP2, SSH1, RRM2, PPP2R5C, SLC38A1, HLA-A, BIRC2, FZD4, RPS6KA5, FADD, PTTG1, HERC1, PIK3CA, CCNG2, XPOT, PLCB4, COL3A1, HSPB2, UBE4A, HDAC2, TMPRSS2, NR4A1, ATP1B1, PREB, STK4, TLR4, EP300, CREB3L2, CYFIP2, BRCA2, IRS1, NEDD4L, DROSHA, PLXNA1, UBE2W, ARHGAP10, AFF1, FGFR1, RASSF5, DUSP5, MID1, ATR, INPP5D, THBS1, KMT2B, GTF2B, CDC25A, ITPR2, TIMP3, UTY, MAPK8, DIAPH1, EGFR, MED14, MDM2, RNASEL, XIAP, PRKX, AFDN, ELMO2, PPP2R5E, SOD2, UBE3C, RBSN, PLCG1, H3C2, SOS2, MAD2L1, MAP3K2, RB1, TLR2, WASL, PRKDC, EGR1, NUP214, BIRC3, CREBBP, KMT2A, RAB11FIP2, SEPTIN3, CANX, CALR, IL6R, CSNK1E, ANAPC11, WASF3, HSPH1, CSNK2A1, HOXA9, SGO1, RAN, COL1A1, MYCN, RAP1B, EHD4, PRICKLE1, TYK2, ITCH, BDKRB2, ZFYVE9, PGAP1, POLR3D, IGFBP3, CASP3, EFNA3, BCL6, GALNT7, KLF4, KSR1, CDK2, PARD6B, MAP3K5, NDUFV3, PARD3, CUL7, ETS2, MAP3K7, PABPN1, GNB1, CTNNA1, GNAQ, KLHL9, NPAS2, VAV2, CRY1, IRF1, NDUFA3, H3C14, GNG12, BTRC, FZD6, SSH2, TCF7L1, AKT2, SESN2, RRAGD, KMT2C, ATF6B, TG, VHL, DNM3, KLF3, SEPTIN8, CAB39, DNAJA2, EDEM3, NCOA3, H3C4, AP2S1, WEE1, DDOST, BCL2, SCD, HSP90B1, CHUK, RAC1, EIF4EBP1, RAB11A, TBPL1, OS9, FLNB, H4C8, HIF1A, SLC16A2, SYMPK, HSPA1B, KIDINS220, MAPK1, EPHA4, YWHAQ, RHOA, ATP1B3, THBS2, CLTC, ELK4, DLG1, SKIL, UBE2Q2, RASA2, UBE2D3, SMAD2, NPLOC4, CHD4, PIAS2, AP2A1, RICTOR, LYL1, TFG, ATP2B1, PTEN, PRKCSH, FXR1, CRKL, BMPR2, PDCD4, FOS, DUSP1, FER, RAPGEF1, MAVS, GIT2, PIK3R3, FKBP4, CUL5, JAK1, CASP8, EIF4A3, EHMT1, PYCR2, PRKAR1A, MOB1B, CREB5, SLC44A1, SLC25A5, UBR4, EHHADH, UBE2Z, PIK3CD, GSPT1, REL, CCNE1, ABL1, SEMA4C, EIF4E2, CDK1, CDC42, PLCB3, GNA13, ARPC2, CRTC2, FBXO6, SGPL1, VCL, SEPTIN9, FOXO1, TBX3, FASN, ATP5PO, PIAS4, PLK2, UBB, NLGN1, CCNT2, SETD7, NRP1, HSD17B2, PTCH1, LIMK2, ARHGEF12, LRP6, MKNK2, DEGS1, PCGF2, SOCS6, IGF2, PER1, LDLR, DAPK1, DUSP10, PRICKLE2, LLGL1, MMP9, LYN, L1CAM, TFRC, FGF5, DUSP2, XPO1, HSPG2, CRK, CD2AP, MED13L, RFX5, CCN2, UQCRQ, THRA, CHKA, LAMC3, ATP6V1H, NUP42, CUL2, NUP160, EIF2AK4, PSD3, SUV39H2, ASAP1, NRAS, SEC24C, GSK3B, ARPC5, EFNB2, UBE2S, PLK1, ETS1, FZD3, MED17, PRKACA, ARHGEF7, RPS6KA6, RPS6KA3, SIN3A, UQCRH, PAX3, IRF7, TAOK1, SERPINE1, PARVB, PSMC1, LIMD1, H2BC13, TCF3, CSNK1A1, SMAD4, SSX2IP, SH3GLB1, ARHGAP5, KMT5B, PPP1R3B, MED13, NSD1, SEPTIN11, PPP3R1, DUSP4, PPP1CA, FAS, HOXD10, IFNAR1, YWHAB, RCAN1, TRRAP, ORAI1, HTT, ACSL4, LATS1, PCGF5, RNF41, BIRC5, H4C3, SETD1B, ARHGAP35, PPP2R2A, ROBO1, NCOA1, EGLN3, INSR, MEN1, ITGB2, YWHAG, CDKN2C, IRF3, HMGA2, BRAF, RRAGA, H4C11, ADCY7, DNM2, DYNC1H1, CTBP1, SOX2, CDC23, ATF4, PTPRJ, HLA-DPA1, VPS36, NOTCH2, CISH, CCNE2, STRAP, ATP5F1B, PSMD12, MAP2K4, SMAP1, SND1, PIP4K2C, MED12, PBX1, SMAD5, HSP90AA1, POLE, DUSP6, SMC1A, LIMK1, GAB1, AGFG1, USP7, SGMS1, LAMTOR5, VPS37B, YWHAZ, PRKACB, TSC2, RORA, TNFSF10, PDPK1, POLE3, TBK1, VANGL1, ADCY9, LIF, AKT3, TRAF6, DERL1, PTGS2, IRF9, AURKA, BMP5, KDM6A, UQCRC2, NSD2, GABBR1, TNFRSF10B, MAP3K1, NSMAF, SEMA4B, H2BC5, HNRNPUL1, SETD1A, H4C16, TEAD1, ERO1A, BMP8B, RORC, GTF2H3, SRPK1, MOB1A, ST6GALNAC6, ENAH, EIF3E, DDX3X, TJP1, APPL1, SOCS5, H3C12, ALYREF, SHISA5, PPP3CB, PPARA, SS18, S1PR1, DUSP7, ARPC1B, CPEB4, PSMC4, ETF1, COL4A5, FBXL3, HUWE1, DDX39B, UBE2E1, E2F1, IFNAR2, WNT9A, ATP6AP1, RYR2, PHLPP1, SEC24A, RAP1A, PPIF, NLK, SEMA7A, REST, LPAR1, NDC1, GRB2, COL4A2, CKAP4, BCL2A1, PFKP, SLC16A10, WNT5A, RPN2, PABPC4, STAT5B, MYBL1, CDC27, FBXW7, BCL2L11, PABPC3, ITGB3, PPP2R5D, SLC2A1, NCOR2, TP53, RANBP2, CASC3, TSC1, PTK2, ESPL1, CALM3, BAMBI, SOCS7, BMP2, NUP58, GALNT1, BCAR1, GRK6, WASF2, KAT2A, ASH1L, VEGFA, PSMD3, HSPA8, ARPC4, PHLPP2, EEF2, APAF1, GOLPH3, CAPN2, KLC1, TGFBR1, PCYT1A, MSH6, SRSF1, STK11, SIRT1, RORB, COL5A1, HDAC10, ROCK2, GNAI2, TRIM32, MSI2, CSTF2, STAT1, POLR2A, PBX3, RSAD2, PTPN6, POLR2D, MDM4, RCHY1, KRAS, CD86, MAPK3, HLA-C, COL6A6, MAPK13, ZFHX3, PRLR, CUL1, ITGAV, EHMT2, RBPJ, CAV1, GTF2E1, STAT3, EI24, UBE2J1, RUNX1, YWHAE, CDC20, UQCR10, GNG5, PPP2R5A, CD81, SH2B3, TPR, PPP2R1A, ITGB8, DUSP16, MED12L, CCND2, BCL2L1, CD80, CCNA2, SGMS2, MCL1, H3C13, JARID2, SPINT1, FLI1, CSTF3, CDKN1A, SGPP1, FLNC, RPS6KB1, TP53INP1, SMAD3, DNAJB11, PRKAA1, CSF1, PPP1CC, YAP1, ITGB1, MBTPS2, DOT1L, PTPN11, EPHB4, ESR1, PPP1R12B, COL1A2, SMG7, ACTN4, PXN, NFATC3, IRAK1, PABPC1, PRKAR2B, ERBB4, CSNK1D, KMT2D, RAB4A, CLTB, CAV2, SEL1L, CCR5, MCM6, CUL3, CCND3, SRF, EIF2S1, PIP4K2A, BCAT2, TPM1, TRIP10, IFIT1, GART, LDB1, CLOCK, E2F5, IGF1R, ACTG1, ECHS1, COL4A3, SLC22A3, ETV1, PMAIP1, KAT2B, CDK4
